Gene lists read by software from the paper's tables and supplementary files (Rummagene). Names were converted to human gene symbols, whatever the organism studied; row order is not kept.

Genes (139): ACSM2B, ANXA4, AQP2, ARF1, ARHGAP44, ATF3, ATP1A1, BHLHE40, BTG2, C1S, CALD1, CALR, CANX, CCL3, CCL3L1, CCNL1, CDHR5, CES2, CHPF, CKAP4, CLDN2, CLEC18C, CLTC, COL1A1, COL6A2, CP, CPVL, CRIM1, CRYBG1, CTSB, CUBN, CXCL2, DAB2, DNAJB1, DUSP2, EGR1, EHD3, EMCN, EMX2, EPAS1, EPCAM, EPHA7, ETS2, F5, FABP7, FLT1, FOLR1, FOS, FOSB, FSTL1, FXYD2, GADD45B, GDF15, GNG11, GNS, GOLGB1, GTF2I, HES1, HSD17B13, HSP90AA1, HSPA1A, HSPA1B, HSPB1, HSPH1, IDH1, IER2, IER3, IER5, IFI27, IGFBP5, IGFBP7, IRX3, ITGB1, ITGB6, JUN, JUND, KCTD11, KDR, KLF10, KLF6, KRABD3, KRT7, LAMC1, LGALS3, MAP3K20, MMP7, MPZL1, MUC1, NFKBIA, NHERF2, NR4A1, NTN4, NUDT4, P4HB, PDIA4, PDK1, PKM, PLAT, PLCB1, PLPP1, PNRC1, PPP1R15A, PRRC2C, PTGER3, PTPRB, RAB3IP, RAMP2, RHOB, RNASE1, RPN1, SERPINA1, SFRP2, SLC17A3, SLC2A3, SLCO2A1, SLPI, SOST, SPARC, SPATS2L, SPINT2, SRGN, SRPX2, SYNE2, TGFBR2, TM4SF1, TMEM176A, TMEM176B, TNFAIP3, TPM4, TSC22D1, TSPAN1, TXNIP, VCAM1, VCAN, VEGFA, VSTM4, WFDC2, ZFP36, ZNF189
Column: 41419_2023_5566_MOESM7_ESM.xlsx-Metastasis1-Table_S5_Genes_in_Mestasis_1
Caption: (Fig. 3B). The metastasis-I program contained ECM-related genes and had characteristics of EMT (Table **S5**)  Table. S5

Genes (17): AKR1B1, COXFA4, CPVL, DEFB1, GSTP1, MT1E, PLAC9, PLCB4, S100A10, SALL3, TPM1, ZFP30, ZFP82, ZNF442, ZNF563, ZNF566, ZNF699
Column: 41419_2023_5566_MOESM5_ESM.xlsx-program_top20gene-Table_S3_Top20_gene_in_the_NMF_programs_of_six_malignant_subsets
Caption: signatures that varied consistently among individual cells in at least one malignant cluster (Table **S3**)  Table. S3

Genes (20): ATF3, CCN1, DNAJB1, DUSP1, EGR1, FOS, FOSB, GADD45B, HES1, HSPA1A, HSPA1B, IER2, JUN, JUNB, KLF6, NR4A1, PPP1R15A, SOCS3, UBC, ZFP36
Column: 41419_2023_5566_MOESM5_ESM.xlsx-program_top20gene-Unnamed_1
Caption: signatures that varied consistently among individual cells in at least one malignant cluster (Table **S3**)  Table. S3

Genes (20): CDT1, CENPF, CENPN, DHFR, GINS2, H2AZ1, H4C3, MCM7, NUSAP1, ORC6, PCNA, PTMA, RAD51AP1, STMN1, TK1, TPX2, TUBA1B, TYMS, UBE2T, ZWINT
Column: 41419_2023_5566_MOESM5_ESM.xlsx-program_top20gene-Unnamed_2
Caption: signatures that varied consistently among individual cells in at least one malignant cluster (Table **S3**)  Table. S3

Genes (11): DSP, GOLGB1, ITGB8, LRRK2, NUCLEOLIN, PLEKHH2, SPTBN1, SYNE2, ZNF248, ZNF33A, ZNF708
Column: 41419_2023_5566_MOESM5_ESM.xlsx-program_top20gene-Unnamed_3
Caption: signatures that varied consistently among individual cells in at least one malignant cluster (Table **S3**)  Table. S3

Genes (20): ACSM2A, AKR1C3, B2M, CA2, CD24, CFI, CISD1, DHRS2, EEF1A1, FAU, FGL2, H1-2, LAMB1, NACA, PFDN5, SPP1, TPT1, TSPAN8, TXNIP, WFDC2
Column: 41419_2023_5566_MOESM5_ESM.xlsx-program_top20gene-Unnamed_4
Caption: signatures that varied consistently among individual cells in at least one malignant cluster (Table **S3**)  Table. S3

Genes (19): ADIRF, C19orf33, CKB, FTH1, IGFBP6, KRT18, KRT19, KRT7, LGALS1, LGALS3, MAL, MMP28, PLAU, S100A11, S100A4, S100A6, SH3BGRL3, TUBA1A, TUBA1B
Column: 41419_2023_5566_MOESM5_ESM.xlsx-program_top20gene-Unnamed_5
Caption: signatures that varied consistently among individual cells in at least one malignant cluster (Table **S3**)  Table. S3

Genes (20): C1R, CARHSP1, CLEC4E, CP, CTSD, FTL, GPX3, IL32, MT2A, NNMT, PLIN2, RARRES2, SELENOM, SLC16A3, SLPI, SOD2, TGFBI, TGM2, TMSB10, VIM
Column: 41419_2023_5566_MOESM5_ESM.xlsx-program_top20gene-Unnamed_6
Caption: signatures that varied consistently among individual cells in at least one malignant cluster (Table **S3**)  Table. S3

Genes (20): APRT, ATP5MC3, CHCHD2, COX7A2, COXFA4, EEF1B2, EIF3K, ELOB, GAPDH, GSTP1, HINT1, LDHB, NDUFB2, NDUFS6, NME1, PFN1, PRDX6, PSMB1, SF3B5, TIMM13
Column: 41419_2023_5566_MOESM5_ESM.xlsx-program_top20gene-Unnamed_7
Caption: signatures that varied consistently among individual cells in at least one malignant cluster (Table **S3**)  Table. S3

Genes (20): ATP1A1, CPVL, EPCAM, FOLR1, FXYD2, IGFBP7, ITGB6, KRT7, MMP7, MUC1, PLCB1, SERPINA1, SFRP2, SLPI, SPINT2, TMEM176A, TMEM176B, TSC22D1, TSPAN1, WFDC2
Column: 41419_2023_5566_MOESM5_ESM.xlsx-program_top20gene-Unnamed_8
Caption: signatures that varied consistently among individual cells in at least one malignant cluster (Table **S3**)  Table. S3

Genes (20): ASPM, AURKB, BIRC5, CCNB1, CDK1, CENPF, CEP55, GTSE1, H2AZ1, HMMR, MKI67, NUF2, NUSAP1, PLK1, PTTG1, SMC4, TOP2A, TPX2, UBE2C, UBE2S
Column: 41419_2023_5566_MOESM5_ESM.xlsx-program_top20gene-Unnamed_9
Caption: signatures that varied consistently among individual cells in at least one malignant cluster (Table **S3**)  Table. S3

Genes (20): AKR1C3, CCND1, CDH6, CRIP1, CST3, DCBLD2, DNAH5, GDA, GNG11, GPX4, ID1, IGFBP6, ITGA3, PLCB4, PSAP, PTPN1, SERPINE2, TFPI2, TNFRSF11B, TYMP
Column: 41419_2023_5566_MOESM5_ESM.xlsx-program_top20gene-Unnamed_10
Caption: signatures that varied consistently among individual cells in at least one malignant cluster (Table **S3**)  Table. S3

Genes (19): ALDOA, ANGPTL4, C1QL1, CA12, CAMK2N1, CCN5, EIF1, GAL3ST1, IGFBP3, LDHA, METTL26, NDRG1, PLIN2, RBCK1, RNASET2, STC1, TNNT1, VIM, VKORC1
Column: 41419_2023_5566_MOESM5_ESM.xlsx-program_top20gene-Unnamed_12
Caption: signatures that varied consistently among individual cells in at least one malignant cluster (Table **S3**)  Table. S3

Genes (20): ATP1B1, B4GALT1, CALR, CDC42, CTNNB1, EIF5A, HNF4A, HNRNPH1, INSR, LRP2, LRRC75A, PHKG1, PIGR, PPP1CB, RIT1, RNF152, SDC4, SET, SUMF2, YWHAE
Column: 41419_2023_5566_MOESM5_ESM.xlsx-program_top20gene-Unnamed_13
Caption: signatures that varied consistently among individual cells in at least one malignant cluster (Table **S3**)  Table. S3

Genes (17): ARG2, CIRBP, DUSP1, EEF1A1, EIF1, EIF4A2, FTH1, HSP90AB1, IGFBP5, LY6E, NOL3, NPM1, NUPR1, RACK1, SARAF, TAF1D, TPT1
Column: 41419_2023_5566_MOESM5_ESM.xlsx-program_top20gene-Unnamed_14
Caption: signatures that varied consistently among individual cells in at least one malignant cluster (Table **S3**)  Table. S3

Genes (15): A2M, AIF1, APOC1, APOE, C1QA, C1QB, C1QC, CD14, CD74, FCER1G, FGL2, LAPTM5, MS4A6A, TMSB4X, TYROBP
Column: 41419_2023_5566_MOESM5_ESM.xlsx-program_top20gene-Unnamed_15
Caption: signatures that varied consistently among individual cells in at least one malignant cluster (Table **S3**)  Table. S3

Genes (20): DEK, DHFR, DSN1, GGCT, H2AZ1, HELLS, HMGB1, MAD2L1, MCM3, MCM5, MCM7, NUDT1, PCLAF, PTMA, RNASEH2A, RPA3, STMN1, TMEM106C, TUBA1B, TUBB
Column: 41419_2023_5566_MOESM5_ESM.xlsx-program_top20gene-Unnamed_17
Caption: signatures that varied consistently among individual cells in at least one malignant cluster (Table **S3**)  Table. S3

Genes (20): ANXA2, BIRC3, CAV1, CITED4, CLDN1, CLIC1, CXCL16, IL32, IL4I1, PFN1, PLSCR1, S100A11, SOD2, SYTL2, TAGLN2, TM4SF1, TMSB10, TNFSF10, TPM1, TYMP
Column: 41419_2023_5566_MOESM5_ESM.xlsx-program_top20gene-Unnamed_18
Caption: signatures that varied consistently among individual cells in at least one malignant cluster (Table **S3**)  Table. S3

Genes (20): ACAA2, AKR7A3, APOM, CYB5A, CYP4A11, DDT, ECHS1, GPD1, GSTA1, GSTA2, KHK, MSRA, NAT8, PDZK1, PDZK1IP1, PEBP1, PEPD, SLC16A9, SLC5A12, UQCRQ
Column: 41419_2023_5566_MOESM5_ESM.xlsx-program_top20gene-Unnamed_19
Caption: signatures that varied consistently among individual cells in at least one malignant cluster (Table **S3**)  Table. S3

Genes (17): ANXA4, CLDN2, CUBN, DAB2, FABP7, GOLGB1, NTN4, PNRC1, PRRC2C, PTGER3, RAB3IP, SLC17A3, SPATS2L, SYNE2, VCAM1, VCAN, VEGFA
Column: 41419_2023_5566_MOESM5_ESM.xlsx-program_top20gene-Unnamed_20
Caption: signatures that varied consistently among individual cells in at least one malignant cluster (Table **S3**)  Table. S3

Genes (19): ACSM2B, ATF3, CALD1, CDHR5, CES2, CTSB, EMX2, F5, FOS, GTF2I, HSD17B13, HSPB1, JUN, LGALS3, NUDT4, RHOB, TSPAN1, TXNIP, ZNF189
Column: 41419_2023_5566_MOESM5_ESM.xlsx-program_top20gene-Unnamed_21
Caption: signatures that varied consistently among individual cells in at least one malignant cluster (Table **S3**)  Table. S3

Genes (20): CCL3, CCL3L1, CXCL2, DNAJB1, DUSP2, FOS, GADD45B, HSP90AA1, HSPA1A, HSPA1B, HSPH1, IER2, IER3, IER5, NFKBIA, NR4A1, PPP1R15A, SRGN, TNFAIP3, ZFP36
Column: 41419_2023_5566_MOESM5_ESM.xlsx-program_top20gene-Unnamed_22
Caption: signatures that varied consistently among individual cells in at least one malignant cluster (Table **S3**)  Table. S3

Genes (20): BIRC5, CENPA, CENPF, CKS2, DEPDC1, FOXM1, GTSE1, HMGB1, HMGB2, HMMR, PLK1, PTTG1, RANBP1, STMN1, TOP2A, TPX2, TUBA1B, TYMS, UBE2S, UBE2T
Column: 41419_2023_5566_MOESM5_ESM.xlsx-program_top20gene-Unnamed_23
Caption: signatures that varied consistently among individual cells in at least one malignant cluster (Table **S3**)  Table. S3

Genes (14): DYNC2I1, FUS, GCC2, GTF2I, N4BP2L2, PAX2, PNISR, POTEI, RBM39, SGCE, SRRM2, SYNE2, WSB1, ZBTB20
Column: 41419_2023_5566_MOESM5_ESM.xlsx-program_top20gene-Unnamed_24
Caption: signatures that varied consistently among individual cells in at least one malignant cluster (Table **S3**)  Table. S3

Genes (19): ARF1, C1S, CALR, CANX, CHPF, CKAP4, CLTC, CRIM1, FSTL1, GNS, IDH1, ITGB1, LAMC1, MPZL1, P4HB, PDIA4, PKM, RPN1, VCAN
Column: 41419_2023_5566_MOESM5_ESM.xlsx-program_top20gene-Unnamed_25
Caption: signatures that varied consistently among individual cells in at least one malignant cluster (Table **S3**)  Table. S3

Genes (20): ALKBH7, APRT, BTF3, CHCHD2, COX5B, COXFA4, EEF1B2, EIF1, EIF3K, ELOB, FTL, GPX4, GSTP1, HINT1, MGST3, NDUFB2, OST4, TOMM7, UFC1, UQCR11
Column: 41419_2023_5566_MOESM5_ESM.xlsx-program_top20gene-Unnamed_26
Caption: signatures that varied consistently among individual cells in at least one malignant cluster (Table **S3**)  Table. S3

Genes (20): EHD3, EMCN, EPAS1, ETS2, FLT1, GNG11, IFI27, IGFBP5, KDR, NHERF2, PLAT, PLPP1, PTPRB, RAMP2, RNASE1, SLCO2A1, SOST, SPARC, TGFBR2, TM4SF1
Column: 41419_2023_5566_MOESM5_ESM.xlsx-program_top20gene-Unnamed_27
Caption: signatures that varied consistently among individual cells in at least one malignant cluster (Table **S3**)  Table. S3

Genes (20): ATP5F1D, ATP5F1E, ATP5MG, ATP6V0B, ATP6V1F, CHCHD10, CHCHD2, CKB, COX4I1, COX6A1, COX6B1, COX6C, COX7B, COX7C, COXFA4, FAU, NACA, NDUFB2, UQCR10, UQCRQ
Column: 41419_2023_5566_MOESM5_ESM.xlsx-program_top20gene-Unnamed_28
Caption: signatures that varied consistently among individual cells in at least one malignant cluster (Table **S3**)  Table. S3

Genes (20): AQP2, ATF3, BHLHE40, BTG2, CCNL1, DNAJB1, EGR1, FOS, FOSB, GADD45B, GDF15, HES1, HSP90AA1, HSPA1B, HSPB1, JUND, KLF10, KLF6, TPM4, ZFP36
Column: 41419_2023_5566_MOESM5_ESM.xlsx-program_top20gene-Unnamed_29
Caption: signatures that varied consistently among individual cells in at least one malignant cluster (Table **S3**)  Table. S3

Genes (20): ACSM2A, ACSM2B, ALDOB, ANPEP, ASS1, CLTRN, CUBN, DPEP1, GATM, GLYAT, GPX3, LGALS2, LRP2, MIOX, NAT8, PDZK1IP1, RBP5, SLC16A9, SLC5A12, UGT2B7
Column: 41419_2023_5566_MOESM5_ESM.xlsx-program_top20gene-Unnamed_30
Caption: signatures that varied consistently among individual cells in at least one malignant cluster (Table **S3**)  Table. S3

Genes (18): ADGRF5, ARHGAP18, CLNK, DSG2, DSP, FOXP1, HIPK2, ITGA6, ITIH5, ITPR2, KCTD12, KIT, LNPEP, MACF1, MOB1B, MSI2, PCNX4, SLC26A7
Column: 41419_2023_5566_MOESM5_ESM.xlsx-program_top20gene-Unnamed_31
Caption: signatures that varied consistently among individual cells in at least one malignant cluster (Table **S3**)  Table. S3

Genes (20): ACSL4, ATP1A1, ATP1B1, CPXM2, CRABP1, DEFB1, DUSP9, EGF, GSTM3, KCNJ16, KL, KNG1, PPP1R1A, PVALB, SERPINA5, SFRP1, SLC12A3, TMEM52B, WNK1, WNK4
Column: 41419_2023_5566_MOESM5_ESM.xlsx-program_top20gene-Unnamed_32
Caption: signatures that varied consistently among individual cells in at least one malignant cluster (Table **S3**)  Table. S3

Genes (18): ACSM3, ALDH1A1, BRI3, CHCHD10, CLDN1, CLIC4, GLS, JUP, NR2F2, OAF, PDZK1IP1, SCIN, SULT1C4, TFPI, TFPI2, TINAGL1, UQCRH, ZBTB20
Column: 41419_2023_5566_MOESM5_ESM.xlsx-program_top20gene-Unnamed_33
Caption: signatures that varied consistently among individual cells in at least one malignant cluster (Table **S3**)  Table. S3

Genes (19): APOBEC3G, CARD16, CCL4, CCL5, CD2, CD27, CD3D, CELF2, CLEC2D, CXCR4, DUSP4, HCST, IL2RG, NR4A2, PTPN7, RGS1, RPS4Y1, RRM2, SGO1
Column: 41419_2023_5566_MOESM5_ESM.xlsx-program_top20gene-Unnamed_34
Caption: signatures that varied consistently among individual cells in at least one malignant cluster (Table **S3**)  Table. S3

Genes (19): BICDL2, C11orf86, CA9, CD70, CLMB, COXFA4L2, CTHRC1, CXCL14, EGLN3, GSTA2, KRT19, LAD1, NPTX2, PRAP1, RBP5, S100A16, SLC38A5, TGFBI, VCAN
Column: 41419_2023_5566_MOESM5_ESM.xlsx-program_top20gene-Unnamed_35
Caption: signatures that varied consistently among individual cells in at least one malignant cluster (Table **S3**)  Table. S3

Genes (15): AIF1, ANKRD44, CDC20, CDCA3, CLEC2B, CPVL, CTSZ, GLIPR1, GTSE1, IER5, ITGB2, LYZ, RACGAP1, TYROBP, UBE2C
Column: 41419_2023_5566_MOESM5_ESM.xlsx-program_top20gene-Unnamed_36
Caption: signatures that varied consistently among individual cells in at least one malignant cluster (Table **S3**)  Table. S3

Genes (18): ATAD2, CCDC34, CDC6, CDCA5, CHAF1B, CLSPN, DHFR, FAM111B, GINS2, GMNN, HELLS, ORC6, PAQR4, PCLAF, RMI2, RRM2, TK1, ZWINT
Column: 41419_2023_5566_MOESM5_ESM.xlsx-program_top20gene-Unnamed_37
Caption: signatures that varied consistently among individual cells in at least one malignant cluster (Table **S3**)  Table. S3

Genes (16): ARHGAP44, ATF3, CLEC18C, COL1A1, COL6A2, CP, CRYBG1, EPHA7, IRX3, KCTD11, KRABD3, MAP3K20, PDK1, SLC2A3, SRPX2, VSTM4
Column: 41419_2023_5566_MOESM5_ESM.xlsx-program_top20gene-Unnamed_38
Caption: signatures that varied consistently among individual cells in at least one malignant cluster (Table **S3**)  Table. S3

Genes (1161): A2M, ABHD17A, ABI3, ABRACL, ACAA2, ACAP1, ACAP2, ACSM2A, ACSM2B, ACSM3, ACTR2, ACTR3, ADA2, ADAM17, ADAM28, ADAP2, ADAR, ADGRE2, ADGRE5, ADGRL4, ADIRF, ADPGK, AIF1, AIF1L, AKAP12, AKAP13, AKNA, AKR1B1, AKR1C3, ALDH1A1, ALDOA, ALKBH7, ALOX5AP, ALPK2, ANGPTL4, ANKRD12, ANKRD13D, ANKRD44, ANXA4, ANXA6, AOAH, AP1B1, AP1S2, APLNR, APOBEC3C, APOBEC3G, APOC1, APOL3, APOL6, ARAP2, ARG2, ARGLU1, ARHGAP15, ARHGAP25, ARHGAP30, ARHGAP4, ARHGAP45, ARHGAP9, ARHGDIB, ARHGEF1, ARHGEF3, ARID1A, ARID1B, ARID4B, ARID5A, ARL5B, ARPC2, ARPC4, ARPC5, ARPC5L, ARRB2, ARSL, ASPHD1, ATF3, ATF7IP2, ATM, ATP1B1, ATP1B3, ATP2B1, ATP5MC2, ATP5ME, ATP5MK, ATP6V0D2, ATP6V1B2, ATP6V1G3, ATXN1, B2M, BACE2, BACH1, BAG3, BATF, BAZ1A, BBOX1, BCAS2, BCL2A1, BEX3, BHMT, BHMT2, BICC1, BIN2, BKGD, BMP2K, BNIP2, BNIP3, BOD1L1, BRD10, BTG1, BTG2, BTN3A2, BTNL9, C12orf75, C19orf33, C1QA, C1QB, C1QC, C1QL1, C1R, C1S, C1orf162, C3, C3AR1, C5AR1, CA12, CA9, CALB1, CALCRL, CALHM6, CALM1, CAMK2N1, CAP1, CAPZA1, CAPZB, CARD16, CARD8, CASKIN2, CASP1, CASP4, CAV1, CAV2, CCDC146, CCDC69, CCDC85B, CCDC88A, CCL2, CCL20, CCL28, CCL3, CCL3L1, CCL3L3, CCL4, CCL4L2, CCL5, CCN1, CCND3, CCNL1, CCR1, CCRL2, CD14, CD163, CD2, CD24, CD247, CD27, CD300A, CD302, CD34, CD37, CD38, CD3D, CD3E, CD3G, CD4, CD44, CD47, CD48, CD52, CD53, CD63, CD68, CD69, CD7, CD74, CD79A, CD79B, CD82, CD83, CD84, CD86, CD8A, CD8B, CD9, CD93, CD96, CD99, CDC42EP3, CDC42SE1, CDH1, CDH16, CDH5, CDH6, CDKN1A, CDKN1B, CEACAM1, CEBPB, CELF2, CETN2, CFL1, CHCHD2, CHD2, CHMP1B, CHORDC1, CHPF, CHST11, CHST12, CIITA, CISD1, CITED4, CKB, CKLF, CLDN1, CLDN16, CLDN2, CLDN3, CLDN5, CLEC14A, CLEC2B, CLEC2D, CLEC7A, CLIC3, CLK1, CLTRN, CLU, CMBL, CMTM6, CNN2, CNOT6L, CNPY3, CNTRL, COA3, COL4A1, CORO1A, CORO1B, COTL1, COX5B, COX7C, COXFA4, COXFA4L2, COXFA4L3, CP, CPEB4, CPVL, CRHBP, CRYAB, CRYL1, CRYZ, CSF1R, CSF3R, CSK, CSRNP1, CST3, CST7, CSTA, CTNNB1, CTSB, CTSC, CTSS, CTSW, CTTNBP2, CXCL10, CXCL14, CXCL2, CXCL3, CXCL8, CXCL9, CXCR4, CYB561A3, CYB5A, CYBB, CYLD, CYP1B1, CYP2J2, CYRIB, CYS1, CYSTM1, CYTH1, CYTH4, CYTIP, DAB2, DCBLD2, DCDC2, DCP2, DDIT4, DDX17, DDX24, DDX5, DDX60L, DEF6, DEFB1, DENND3, DEPP1, DGKZ, DHRS2, DICER1, DLC1, DMKN, DMXL2, DNAH5, DNAJA1, DNAJA4, DNAJB1, DNAJB4, DNAJB6, DNPH1, DOCK10, DOCK2, DOCK8, DOK2, DPCD, DPYD, DRAP1, DSE, DSG2, DSP, DSTN, DUSP2, DUSP23, DUSP6, DYNC2LI1, EDN1, EEF1A1, EFHD2, EFNB2, EGFL7, EGFR, EGLN3, EHBP1L1, EHD3, EIF1, ELF1, ELF3, ELK3, ELMO1, ELOB, EMB, EMCN, EML4, EMP3, EMX2, ENG, ENO1, ENTPD1, EPAS1, EPC1, EPCAM, EPS15, EPSTI1, EREG, ERLN, ERN1, ESAM, ETS1, ETS2, ETV6, EVA1B, EVI2A, EVI2B, EVL, EWSR1, F13A1, FABP5, FABP7, FAM120AOS, FAM167B, FCER1G, FCGR1A, FCGR2A, FCGR2B, FCGR3A, FCN1, FCN3, FERMT3, FGD2, FGFR1OP2, FGL2, FGR, FHL1, FKBP15, FKBP5, FLI1, FLT1, FMNL1, FMNL3, FNBP1, FNBP4, FOSB, FOXN3, FOXP1, FPR1, FTH1, FTL, FXYD2, FXYD5, FXYD6, FYB1, FYN, G0S2, GADD45B, GAL3ST1, GALNT11, GALNT14, GAPDH, GAS6, GASK1B, GATM, GBP1, GBP2, GBP4, GBP5, GCSH, GDF15, GGA1, GIMAP1, GIMAP2, GIMAP4, GIMAP6, GIMAP7, GIMAP8, GJA5, GLIPR1, GLIPR2, GLUL, GMFG, GNA13, GNAI2, GNB1, GNB4, GNG2, GNLY, GPBP1, GPCPD1, GPNMB, GPR183, GPR65, GPRIN3, GPSM3, GPX3, GPX4, GRB2, GRK2, GSN, GSTA1, GSTA2, GSTP1, GZMA, GZMB, GZMH, GZMK, GZMM, H1-10, H1-3, H1-4, H2AJ, H2BC18, HAMP, HAVCR2, HCFC1R1, HCK, HCLS1, HCST, HECA, HECW2, HEG1, HERC1, HILPDA, HINT1, HLA-DMA, HLA-DMB, HLA-DOA, HLA-DPA1, HLA-DPB1, HLA-DQA1, HLA-DQA2, HLA-DQB1, HLA-DRA, HLA-DRB1, HLA-DRB5, HLA-E, HLA-F, HMBOX1, HMGB2, HMOX1, HNF1B, HNRNPU, HOOK1, HOPX, HSD11B2, HSP90B1, HSPA1B, HSPA6, HSPA8, HSPB1, HSPG2, HSPH1, HYAL2, ICAM1, ICAM2, ICAM3, ID2, ID3, IDS, IER3, IER5, IER5L, IFI16, IFI27, IFI30, IFI44, IFI44L, IFI6, IFITM1, IFNGR1, IFRD1, IFT22, IGFBP3, IGFBP6, IGFBP7, IGSF6, IKZF1, IKZF3, IL10RA, IL16, IL1B, IL1RN, IL2RB, IL2RG, IL4R, IL7R, IMPA2, INPP5D, INSIG1, INTS6, IQGAP1, IRF1, IRF2, IRF7, IRF8, IRX3, ISG15, ISG20, ITGA1, ITGA3, ITGA4, ITGA5, ITGA8, ITGAL, ITGAX, ITGB2, ITGB8, ITIH5, ITM2A, ITM2B, ITSN2, JAK3, JAML, JCHAIN, JMJD1C, JOSD1, KANSL1, KAT6A, KCNJ16, KDM2A, KDM6B, KDR, KLF2, KLF4, KLRB1, KLRD1, KMT2E, KRT18, KRT19, KRT7, KRT8, LACTB2, LAG3, LAIR1, LAMB1, LAMP1, LAP3, LAPTM4A, LAPTM5, LAT2, LBH, LCK, LCP1, LCP2, LDB2, LDHA, LDHB, LDLRAD4, LENG8, LGALS2, LGALS9, LILRB1, LILRB2, LILRB3, LILRB4, LIMD2, LIMS1, LIMS2, LMO2, LMO4, LPAR6, LPXN, LRP1, LRRC32, LRRC75A, LRRC8C, LSP1, LST1, LTB, LTC4S, LY86, LY96, LYL1, LYN, LYSMD2, LYST, LYZ, MACF1, MACROH2A1, MAF, MAFB, MAFF, MAL, MAL2, MAP3K8, MARCKS, MARK3, MBNL1, MCL1, MDM4, MEF2A, MEF2C, MEIS2, MET, METRN, MFSD1, MGARP, MGAT1, MGAT4A, MGLL, MGP, MGST1, MGST3, MICOS13, MIF, MIS18BP1, MLKL, MMP7, MMRN2, MNDA, MORN2, MPC2, MS4A1, MS4A4A, MS4A6A, MS4A7, MSN, MSR1, MT-ATP6, MT-CO1, MT-CO2, MT-CO3, MT-CYB, MT-ND1, MT-ND2, MT-ND3, MT-ND4, MT1E, MT2A, MUC1, MX1, MX2, MXD1, MYCBP2, MYH9, MYLIP, MYO1F, MYO1G, MYO9B, MZB1, MZT2A, MZT2B, N4BP2L2, NABP1, NACA, NAGK, NAIP, NAMPT, NAT8, NCF1, NCF2, NCF4, NCKAP1L, NCOA3, NCOR2, NDRG1, NDUFB7, NDUFC1, NECAP2, NFKBIA, NFKBID, NFKBIZ, NHERF2, NIN, NKG7, NKTR, NLRC5, NNMT, NOL3, NOSTRIN, NOTCH4, NPC2, NPDC1, NPM1, NR3C1, NR4A1, NR4A2, NSD3, NUMB, NUPR1, OAZ1, OCIAD2, OLR1, OSTF1, OTUD1, PAG1, PARD6B, PARP14, PARVG, PAX2, PAX8, PAXX, PBRM1, PBX1, PCBD1, PCF11, PCSK1N, PCSK7, PDCD4, PDE4B, PDK4, PDZK1, PDZK1IP1, PEBP1, PECAM1, PERP, PFKP, PGF, PGK1, PGRMC1, PHACTR1, PHACTR2, PICALM, PIGR, PIK3C2A, PIK3IP1, PIK3R1, PIM1, PIM3, PIP4K2A, PKM, PLAC8, PLAT, PLAUR, PLCB4, PLCG2, PLEK, PLEKHA5, PLEKHH2, PLEKHO1, PLEKHO2, PLIN2, PLK3, PLOD2, PLPP1, PLPP3, PLVAP, PLXDC2, PLXND1, PMAIP1, PMP22, PNCK, PNISR, PNN, PODXL, PON2, POU2F2, POU3F3, PPDPF, PPIA, PPIF, PPM1K, PPP1R12A, PPP1R15A, PPP1R15B, PPP1R18, PPP1R1A, PPP1R2, PPP2R5C, PPP4R3A, PPT1, PRDM1, PRDM2, PREX1, PRF1, PRKCB, PRKCH, PRMT9, PRP4K, PRPF38B, PSMB9, PSME2, PSTPIP1, PTGER3, PTGER4, PTGS2, PTK2B, PTPN2, PTPN22, PTPN6, PTPN7, PTPRB, PTPRC, PTPRE, PYCARD, PYHIN1, QKI, QPRT, RAB3IP, RAB8B, RABGAP1L, RAC2, RACK1, RALGDS, RAMP2, RAMP3, RAP1A, RAP1B, RAP2B, RAPGEF1, RARRES2, RASAL3, RASGEF1B, RASGRP3, RASSF5, RB1, RBKS, RBM25, RBM5, RBM6, RBMS1, RBP7, RBPJ, RBPMS, RCSD1, REG1A, REL, RESF1, RETREG1, RGCC, RGS1, RGS10, RGS19, RGS2, RHCG, RHEX, RHOA, RHOG, RHOH, RICTOR, RILPL2, RIN3, RIPOR2, RNASE1, RNASE6, RND3, RNF166, ROBO4, ROCK1, RPL10, RPL11, RPL13A, RPL14, RPL15, RPL18, RPL18A, RPL21, RPL27A, RPL28, RPL3, RPL30, RPL31, RPL34, RPL6, RPL7A, RPL9, RPS15, RPS23, RPS25, RPS26, RPS27, RPS27A, RPS28, RPS29, RPS3, RPS3A, RPS4X, RPS4Y1, RPS6KA3, RPS9, RPSA, RRAD, RSRP1, RTN4, RUNX1, RUNX3, S100A10, S100A11, S100A13, S100A6, S100A8, S100A9, SAA1, SAMD9, SAMD9L, SAMHD1, SAMSN1, SASH3, SAT1, SATB1, SCGN, SDC2, SDCBP, SEC14L1, SELENOK, SELENOM, SELENOW, SELL, SELPLG, SEMA4D, SERPINA1, SERPINB9, SERPINE2, SERPINH1, SETDB2, SETX, SEZ6L2, SF1, SFN, SGK1, SH3BGRL, SH3BGRL3, SH3BP1, SH3BP5, SH3KBP1, SIGIRR, SIPA1, SIT1, SKIL, SLA, SLAMF7, SLC11A1, SLC14A1, SLC15A3, SLC17A3, SLC1A3, SLC20A1, SLC22A2, SLC25A37, SLC25A6, SLC26A7, SLC2A3, SLC31A2, SLC34A2, SLC38A1, SLC38A11, SLC3A1, SLC3A2, SLC44A2, SLC4A1, SLC6A13, SLC8A1, SLC8B1, SLCO2A1, SLCO2B1, SLCO4C1, SLFN5, SLPI, SMAP2, SMCHD1, SMCO3, SMG1, SMIM24, SNAP23, SOCS1, SON, SORL1, SOST, SOX18, SOX9, SP100, SP110, SP140, SPARCL1, SPATS2L, SPCS3, SPI1, SPINK1, SPINT2, SPN, SPOCK1, SPOCK2, SPP1, SPRY1, SRGN, SRSF5, SRSF7, ST6GAL1, ST8SIA4, STAB1, STIM2, STING1, STK10, STK17A, STK17B, STK4, STOM, SUN2, SWAP70, SYCE1L, SYNE1, SYNRG, TACC1, TACSTD2, TAGAP, TAMALIN, TAOK3, TBC1D10C, TBC1D2B, TBX3, TBXAS1, TCEA3, TCF4, TCIM, TCIRG1, TEK, TENT5A, TFPI, TFPI2, TGFB1, TGFBR2, TGFBR3, THEMIS2, TIMP3, TLE4, TLN1, TLR2, TLR4, TMA7, TMC6, TMC8, TMEM165, TMEM176A, TMEM176B, TMEM204, TMEM205, TMEM213, TMEM259, TMEM54, TMEM88, TMOD3, TMSB10, TNF, TNFAIP2, TNFAIP3, TNFAIP6, TNFAIP8, TNFRSF12A, TNFRSF1B, TNFSF13B, TNFSF14, TNFSF9, TOMM7, TP53I11, TPI1, TPM1, TPM3, TPP1, TPST2, TPT1, TRA2B, TRABD, TRAF3IP3, TREM2, TRIM22, TSC22D3, TSPAN1, TSPAN12, TSPAN14, TSPAN8, TSPYL2, TTC14, TXN, TYMP, TYROBP, UACA, UBALD2, UBE2D3, UBE2J1, UCHL1, UCP2, UGT2B7, UMOD, UPP1, UQCRQ, USP15, UTRN, VASH1, VASP, VCAM1, VDAC1, VIM, VKORC1, VOPP1, VPS13C, VSIG4, VSIR, WARS1, WAS, WFDC2, WIPF1, WSB1, WWC1, XAF1, XBP1, XCL2, XRN1, YWHAH, ZAP70, ZC3H12A, ZC3HAV1, ZDHHC20, ZEB2, ZFAND2A, ZFHX3, ZFP36, ZFP36L2, ZNF267, ZNF331, ZRANB2
Column: 41419_2023_5566_MOESM9_ESM.xlsx-DEG_T_N_Wilcox-Table_S7_DEGs_between_malignant_and_non-malignant_cells_in_scRNA_profile
Caption: We then detected DEGs between malignant and non-malignant cells in the scRNA profile (Table **S7**)  Table. S7

Genes (105): ACSL4, ACSM2A, ACSM2B, AKAP12, AKR1B1, AKR1C3, ALDOB, ANPEP, AQP1, ASS1, ATP1A1, ATP1B1, B2M, B4GALT1, CA2, CALR, CCND1, CD24, CDC42, CDH6, CFI, CISD1, CLTRN, CPXM2, CRABP1, CRIP1, CST3, CTNNB1, CUBN, DCBLD2, DEFB1, DHRS2, DNAH5, DNAJC1, DPEP1, DUSP9, EEF1A1, EGF, EIF5A, FAU, FGL2, GATM, GDA, GLYAT, GNG11, GPX3, GPX4, GSTM3, H1-2, HNF4A, HNRNPH1, ID1, IGFBP6, INSR, ITGA3, ITIH5, KCNJ16, KL, KNG1, LAMB1, LGALS2, LGALS3, LPCAT1, LRP2, LRRC75A, MIOX, NACA, NAT8, NDRG1, PDZK1IP1, PFDN5, PHKG1, PIGR, PLCB4, PPP1CB, PPP1R1A, PSAP, PTPN1, PVALB, RBP5, RIT1, RNF152, SDC4, SERPINA5, SERPINE2, SET, SFRP1, SLC12A3, SLC16A9, SLC5A12, SPP1, SUMF2, TFPI2, TMEM52B, TNFRSF11B, TPT1, TSPAN8, TXNIP, TYMP, UGT2B7, WFDC2, WNK1, WNK4, YWHAE, ZFAND2A
Column: 41419_2023_5566_MOESM8_ESM.xlsx-program2_pre-Table_S6_Genes_in_Metastasis_II
Caption: expression of genes involved in the Metastasis-II program across all the RCC samples (Table **S6**)  Table. S6

Paper: PMC9842647
